Source: Rummagene, which extracts columns of genes from supplementary tables. Genes are given as human symbols even where the study used another organism, and not in the table's order.

Genes (5): ATP5PF, F3, F7, F2, F5
Column: mmc1.docx-0-No

Paper: PMC12181020
